Source: Rummagene, which extracts columns of genes from supplementary tables. Genes are given as human symbols even where the study used another organism, and not in the table's order.

Genes (8): SERPINC1, ACHE, MTOR, ALB, CAT, SOD1, FH, ACACA
Column: fcell-13-1655114.nxml-TABLE_3-Targets

Paper: PMC12450931
